Paper: PMC11447013 (part 1 of 2)
Gene lists read by software from the paper's tables and supplementary files (Rummagene). Names were converted to human gene symbols, whatever the organism studied; row order is not kept.

Column: deae199_supplementary_table_s2.pdf-1-Unnamed_0
Genes (14): APEX1, APEX2, FEN1, HMGB1, LIG1, LIG3, MBD4, MPG, MUTYH, NEIL1, NEIL2, NEIL3, NTHL1, OGG1

Column: deae199_supplementary_table_s2.pdf-1-DNA_damage_response_detection_of
Genes (16): CFAP410, PARP1, PCNA, POLD1, POLD2, RFC1, RFC2, RFC3, RFC4, RFC5, RPA1, RPA2, RPA3, RPS27A, RPS3, SOX4

Column: deae199_supplementary_table_s2.pdf-1-Unnamed_1
Genes (16): CCL2, CSF1, CSF2RB, CTSB, ICAM1, IGF2R, IGFBP5, IGFBP6, IL13, IL15, IL6ST, MMP9, PIGF, PLAU, PTGES, SERPINE1

Column: deae199_supplementary_table_s5.xlsx-TF-TF
Genes (117): AHRR, AR, ATF3, BBX, BCLAF1, BRCA1, CEBPB, CEBPD, CEBPZ, CREB3L1, CREB3L2, CREM, CTCF, CTCFL, DEAF1, DMRT1, DR1, E2F1, E2F6, EBF1, EGR1, EGR2, ELF1, ELK1, ELK3, EP300, ERG, ESX1, ETS1, ETS2, EZH2, FLI1, FOS, FOSB, FOSL2, FOXC1, FOXO1, GATA4, GTF3A, HDAC6, HES6, HMGA1, HMGB1, HMGB2, HMGB3, HSF2, IRF1, IRF9, JUN, JUNB, JUND, KDM5A, KDM5B, KLF2, KLF3, KLF6, MAF, MAFB, MAFG, MECOM, MEF2C, MGA, MLX, MYBL1, MYLK, NFE2L2, NFIA, NFIC, NFIX, NFYB, NR2F2, OVOL1, OVOL2, PHF8, PML, POLR2A, POLR3G, POU2F1, POU3F1, PRDX5, RCOR1, REL, RFX2, RHOXF1, SAP30, SIN3A, SIX1, SMAD1, SMARCA4, SMARCA5, SOX17, SOX18, SOX30, SOX5, SOX9, SPI1, SREBF1, SSRP1, STAT3, SUPT20H, TAF7, TBP, TCF3, TCF7L2, TEAD1, TGIF2, WT1, YBX1, YY1, YY2, ZKSCAN1, ZKSCAN4, ZNF345, ZNF596, ZNF677, ZNF770, ZNF91

Column: deae199_supplementary_table_s7.xlsx-DEG_SSC-gene
Genes (265): ACRBP, ACTRT2, ACTRT3, ADAD1, ANKRD7, AP1AR, AP2B1, APH1B, APRT, AQP5, ARL4A, ASB9, ATP5IF1, ATXN2L, BLOC1S1, BOD1L2, BOLA2, BRDT, C11orf71, C16orf95, C1QTNF12, C1orf56, C20orf144, C5orf58, C8orf88, CABYR, CALM3, CAMLG, CAPZA3, CATSPERZ, CCDC110, CCDC136, CCDC7, CCL3L1, CCNA1, CCNI, CDKN3, CETN1, CETN3, CFAP210, CFAP276, CFAP36, CFAP90, CFDP1, CHCT1, CLGN, CLU, CMTM2, COX7A2, COX7A2L, CRISP2, CYLC2, DBF4, DBI, DKKL1, DLK1, DUSP15, DYNC1I2, DYNLL2, DYNLRB2, EDF1, EEF1B2, EGFL7, EIF5, ELP5, ERICH2, EXOC3L2, FAM174C, FAM229A, FAM229B, FAU, FMC1, FMR1, FNDC10, FTL, GAGE12H, GOLGA6L2, GSG1, GSTM3, GTSF1L, H1-7, H2AJ, H2BC1, HLA-A, HMGA1, HMGB1, HMGB4, HSBP1, HSPA5, INSL3, IRGC, IZUMO4, KDELR2, KDM1B, KDM5B, KRT18, L1TD1, LCA5L, LDHC, LELP1, LRRIQ1, LRWD1, LYAR, MCRS1, METRN, MISFA, MLF1, MRPL54, MT-ATP6, MT-ATP8, MT-CO1, MT-CO3, MT-ND1, MT-ND2, MT-ND4, MT-ND4L, MT-ND5, NACA2, NDUFAF3, NDUFB3, NDUFC1, NME5, NMT1, NOP53, NPW, NTHL1, NUCKS1, NUPR2, PABPC4, PAGE2, PBK, PCYT2, PDXK, PFN4, PGAM2, PHF7, PIAS2, PKN1, POU3F1, PPDPF, PPP1CC, PPP3R2, PRDX1, PRKAG2, PRM1, PRM2, PTGDS, PTTG1, RACK1, RBFOX3, REXO5, RNF151, ROPN1, ROPN1B, ROPN1L, RPL10, RPL11, RPL12, RPL13, RPL13A, RPL17, RPL18, RPL18A, RPL19, RPL21, RPL22L1, RPL23A, RPL24, RPL26, RPL28, RPL3, RPL30, RPL32, RPL34, RPL35, RPL35A, RPL36, RPL36A, RPL37A, RPL39, RPL6, RPL7A, RPL8, RPLP0, RPLP1, RPLP2, RPS11, RPS12, RPS13, RPS14, RPS15A, RPS16, RPS18, RPS19, RPS2, RPS20, RPS21, RPS23, RPS24, RPS26, RPS27, RPS27A, RPS28, RPS3, RPS3A, RPS4X, RPS5, RPS6, RPS7, RPS8, RPS9, RPSA, SAMD1, SCCPDH, SHCBP1L, SIGIRR, SLC25A6, SMCP, SOHLH1, SPA17, SPACA1, SPACA3, SPAG6, SPATA16, SPATA22, SPATA4, SPATS1, SPESP1, SPINK2, STK31, TBL2, TCP10L, TEX35, TEX38, TIMD4, TLK1, TMCO2, TMCO5A, TMEM181, TMEM225B, TNP1, TOP1MT, TPD52L3, TPPP2, TPT1, TRAPPC2L, TRAPPC5, TRIM36, TSACC, TUBA3C, TUBA3D, TXNRD1, UBA52, UBL4B, UBXN1, UROS, UTF1, YBX2, YPEL1, ZC2HC1C, ZCWPW1, ZFPM1, ZMYND10, ZPBP, ZPBP2

Column: deae199_supplementary_table_s7.xlsx-DEG_Diff-SPG-gene
Genes (131): ACRBP, ALKBH7, ANKRD7, APH1B, AQP5, ATP5IF1, BBIP1, BOD1L2, BOLA2, BRDT, C1orf56, C5orf58, CABYR, CALM3, CALR, CATSPERZ, CAVIN3, CCDC110, CCDC136, CCT6B, CDKN3, CETN1, CFAP210, CFAP276, CFAP36, CHCT1, CLU, CMTM2, COX7A2, CRISP2, DBI, DKKL1, DRG1, DUSP15, DYNLRB2, EGFL7, EPCAM, FAM229A, FAM229B, FMC1, FMR1NB, FTL, GAGE12H, GSG1, GSTM3, GTSF1L, H1-1, H1-4, H1-5, H1-7, H2AC11, H2AJ, H3C4, H4C3, HERC5, HMGB4, HNRNPAB, HSBP1, IZUMO4, LCA5L, LDHC, LELP1, LRPAP1, LRWD1, MISFA, MLF1, MT-ND2, NAPRT, NDUFAF3, NMT1, NPW, NUCLEOLIN, NUPR2, OBSL1, PAGE2, PCSK1N, PCYT2, PDXK, PFN4, PGAM2, PHF7, PLCG2, POLR1F, PPP3R2, PRM1, PRM2, PTGDS, RBBP6, REXO5, RNF151, ROPN1, ROPN1B, ROPN1L, RPL18A, RPL21, RPL28, RPL3, RPLP0, RPLP1, RPS10, RPS12, RPS19, RPS20, RPS24, RPS3A, RPS4X, SAMD1, SHCBP1L, SMARCA5, SMCP, SPA17, SPACA1, SPATA22, SPATS1, SSR4, STK31, TCEA1, TCP10L, TJP1, TNP1, TPPP2, TPT1, TRAPPC2L, TRAPPC5, TSACC, USP7, UTF1, VCX3B, YBX1, YBX2, ZPBP

Column: deae199_supplementary_table_s7.xlsx-DEG_SPC-gene
Genes (182): ACTA2, ACTRT2, ANKRD30A, ANKRD30B, ANKRD36B, ANKRD62, AP3D1, APOC2, APOE, ARL6IP1, ASRGL1, ATP5MC1, AURKAIP1, B2M, BCAP29, BOLA2, C10orf62, C11orf96, CAPZA3, CARHSP1, CATSPERZ, CCDC112, CCDC144A, CCDC42, CCDC74A, CCT6B, CD99, CENPS, CFAP53, CFD, CLU, COPRS, COX7A2, COXFA4L3, CRIP2, CRISP2, CST3, CYLC2, DCN, DCUN1D1, DKKL1, DNAJB8, DPH7, DPY19L2, DYDC1, DYNC2H1, DYNC2I1, EGR1, EID3, EIF5, ENDOG, ERCC1, ERGIC3, ERICH2, ERICH3, FAM229A, FAU, FBLN1, FKBP6, FMR1, FMR1NB, FOS, FOSB, FTL, GABARAP, GAGE12H, GAPDHS, GGH, GLUL, GSG1, GTSF1L, H1-2, H1-4, H1-5, H1-6, H1-7, H2AC1, H2AC11, H2AC12, H2AC16, H2AZ1, H2BC1, H3-3B, H3-4, H3C1, H3C4, H4C3, H4C4, HLA-A, HMGB4, HMGN1, HPRT1, HSPA1A, HUWE1, IGFBP7, INO80E, JUN, JUNB, KLHDC9, KRABD1, LARP1B, LELP1, LYAR, MCM6, MGP, MICAL3, MIF, MISFA, MPC2, MRPL34, MT-ND3, MYL6, NDUFAF3, NPC2, NUPR2, PENK, PFDN5, PIWIL1, PLAAT3, PLCG2, POLR2I, PPM1G, PPP1R35, PRAME, PRM1, PRM2, PSENEN, PTGDS, RAD17, RAD51AP2, RALGPS2, RBM46, RBMXL2, RHOB, RIBC2, RNASEK, RPL10, RPL19, RPL27A, RPL39, RPL7A, RPN2, RPS20, S100A10, SAC3D1, SCML1, SETX, SHCBP1L, SLC25A31, SLC2A14, SLX9, SMCP, SPAG16, SPAG9, SPATS1, SPINK2, SPINT2, SSNA1, STK31, TDRD1, TEX38, TIMD4, TIMP2, TMBIM4, TMSB10, TMSB4X, TNP1, TP53I13, TPPP2, TPTE, TRAPPC2L, TRIM36, TUBA1B, TYMS, UBE2L5, UBE2N, UBL4B, USP11, VIM, WDR54, WDR87, ZFP36L1

Column: deae199_supplementary_table_s7.xlsx-DEG_RS-gene
Genes (1232): AAMDC, ABCF1, ABRA, ACADS, ACOT13, ACR, ACRV1, ACSBG2, ACSL5, ACTB, ACTG1, ACTL10, ACTL7A, ACTL7B, ACTL9, ACTR6, ACTRT2, ACTRT3, ADAD1, ADAD2, ADAM2, ADAM29, ADD1, ADD3, ADGB, ADRM1, ADSS1, AFG1L, AFG2A, AGBL5, AGPS, AHCTF1, AK1, AK9, AKAP11, AKAP12, AKAP3, AKIRIN1, ALG14, ALG8, ALKBH5, ALYREF, AMD1, ANAPC7, ANKRD11, ANKRD12, ANKRD18A, ANKRD30A, ANKRD31, ANKRD36, ANKRD36C, ANKRD62, AP1M1, AP2A2, AP2B1, AP2M1, AQP5, AQP7, AREG, ARF1, ARFGAP3, ARHGAP28, ARHGAP5, ARHGDIA, ARHGEF10, ARID4B, ARL2BP, ARL3, ARL4A, ARL6IP1, ARL6IP4, ARMC12, ARMH2, ARRDC5, ART3, ASB17, ASPM, ASZ1, ATAD1, ATG13, ATG4B, ATOX1, ATP1B3, ATP23, ATP2A2, ATP5F1E, ATP5IF1, ATP5MC3, ATP5ME, ATP5MG, ATP5MK, ATP6V1B2, ATP6V1E1, ATP6V1E2, ATP6V1G1, ATXN2L, AURKAIP1, B2M, BAG5, BANF1, BANF2, BAZ1A, BBS12, BBS5, BCKDHA, BCKDHB, BCL2L14, BCL7C, BCLAF1, BLTP1, BNIP3, BOD1L1, BOD1L2, BPI, BPIFA3, BPTF, BRD1, BRD10, BRD4, BRD7, BRI3, BRINP3, BRIP1, BRMS1, BSG, BTBD16, BTG1, BUB1, BUD23, C10orf53, C11orf65, C11orf71, C11orf97, C12orf42, C12orf57, C12orf60, C16orf90, C19orf18, C1orf105, C1orf141, C1orf185, C1orf87, C20orf144, C2orf92, C3orf38, C4orf17, C5orf46, C5orf52, C5orf58, C6orf118, C8orf88, C9orf153, C9orf40, CA10, CABYR, CADM1, CAGE1, CALM2, CALR, CALR3, CAMK4, CANX, CAP1, CAPN11, CAPN3, CAPNS1, CAPZA3, CARHSP1, CARNMT1, CATSPER3, CATSPERH, CATSPERQ, CATSPERZ, CAVIN3, CBL, CBX1, CCAR1, CCDC102B, CCDC112, CCDC126, CCDC136, CCDC138, CCDC14, CCDC144A, CCDC146, CCDC182, CCDC183, CCDC192, CCDC196, CCDC200, CCDC27, CCDC38, CCDC54, CCDC63, CCDC70, CCDC74A, CCDC82, CCDC86, CCDC88A, CCDC89, CCDC90B, CCDC91, CCER1, CCIN, CCP110, CCPG1, CCT6A, CCT8, CD302, CD320, CDC42, CDCA2, CDH18, CDK1, CDK11B, CDKL3, CDKN2A, CDKN3, CDRT15, CDRT15L2, CDV3, CENPE, CENPW, CEP112, CEP126, CEP19, CEP295NL, CEP350, CEP41, CEP43, CETN3, CFAP119, CFAP126, CFAP141, CFAP206, CFAP20DC, CFAP210, CFAP251, CFAP276, CFAP300, CFAP36, CFAP45, CFAP46, CFAP65, CFAP90, CFAP91, CFAP92, CFAP95, CFAP96, CFAP97D1, CGRRF1, CHCT1, CHIC2, CIAPIN1, CIB2, CIB4, CIBAR1, CILP2, CIMAP1C, CIMIP1, CIMIP2C, CIMIP4, CIMIP7, CIZ1, CKS2, CLDN12, CLDND2, CLOCK, CLPB, CLPTM1L, CLTA, CLTC, CLU, CLXN, CMAS, CMC1, CMTM2, CNBD1, CNBD2, CNBP, CNN3, CNTN4, CNTRL, COMMD3, COPS9, CPXCR1, CREBRF, CRELD1, CREM, CRISP2, CRY1, CST3, CT83, CTNNA2, CTSL, CUL2, CWC15, CXXC5, CYB5D2, CYLC2, CYP2R1, CYP51A1, CYSTM1, CYTH2, DAZL, DCAF15, DCAF5, DCDC2, DCUN1D1, DDI1, DDT, DDX1, DDX17, DEMA1, DERL1, DEUP1, DHFR, DHRS4, DHRS4L2, DIAPH3, DIXDC1, DMAC2L, DMRTB1, DNAAF1, DNAAF6, DNAH8, DNAI3, DNAI4, DNAJB11, DNAJB2, DNAJB6, DNAJC18, DNAJC5B, DNAL1, DNALI1, DNMT1, DORIP1, DPEP3, DPP8, DPY19L2, DSTN, DTHD1, DUT, DYM, DYNC1H1, DYNC1I2, DYNLRB2, DYNLT2, DYNLT3, DZIP3, ECRG4, EEF1G, EFCAB11, EFCAB9, EFHD2, EFR3A, EI24, EIF1AX, EIF1AY, EIF1B, EIF2B4, EIF2S1, EIF3A, EIF3J, EIF3L, EIF4A2, EIF4G2, EIF4G3, EIF5B, ELAC2, ELP5, ELP6, EMC10, EMC8, EMC9, ENPP2, EPHA6, EPRS1, EQTN, ERGIC2, ERGIC3, ERICH2, ERMARD, ESF1, ETF1, EWSR1, EXOC5, F11R, FABP12, FAF2, FAIM2, FAM107B, FAM133B, FAM177A1, FAM209A, FAM209B, FAM216A, FAM217A, FAM221B, FAM229A, FAM229B, FAM24A, FAM81B, FAM8A1, FANCD2OS, FANCF, FARP1, FBXL5, FBXO22, FBXO24, FEM1B, FER, FH, FHL5, FIP1L1, FKBP4, FKBP6, FLACC1, FLVCR2, FNDC11, FRAT1, FRAT2, FREY1, FSCB, FTL, FTMT, FUS, FUZ, FXR1, FYTTD1, GAA, GALNT3, GALNTL5, GAPDHS, GARIN1B, GARIN3, GARIN5A, GCA, GEMIN6, GFUS, GGA1, GGN, GGTLC1, GJA9, GK2, GLB1L, GLG1, GLIPR1L1, GNG2, GNG5, GOLGA4, GOLGA7, GOLGB1, GOSR1, GOT1L1, GPR135, GPR85, GPS1, GRHPR, GRINA, GSG1, GSK3A, GSTK1, GSTT4, GTF2H5, GTF2I, GTSF1, GTSF1L, GYG1, H1-7, H1-8, H2AC1, H2AJ, H2AX, H2AZ1, H2BC1, H4C3, HACD3, HDAC9, HDIP1, HDLBP, HENMT1, HIBCH, HIGD1A, HIKESHI, HINT3, HIPK4, HLA-A, HLA-DQB1, HLTF, HMCES, HMGB2, HMGB3, HMGB4, HMGN1, HNRNPA0, HNRNPA2B1, HNRNPA3, HNRNPH1, HNRNPH3, HNRNPK, HNRNPM, HNRNPUL1, HOATZ, HORMAD1, HPSE, HSF1, HSF5, HSP90AA1, HSP90AB1, HSP90B1, HSPA1A, HSPA2, HSPA5, HSPA8, HSPE1, HSPH1, HYOU1, ICA1, IFI27L1, IFT122, IFT25, IFT57, IGFBP7, IGHMBP2, IGSF10, ILF2, ILF3, IMPA1, ING1, INPP1, INSL3, INSL6, IQCF1, IQCF3, IQCF5, IQCM, IQGAP2, IRGC, ISCA1, ISCU, ISG20, IZUMO2, IZUMO3, JAZF1, JMJD1C, JUND, KANSL1, KARS1, KAT7, KATNA1, KDELR2, KDM1A, KDM5A, KDM5B, KHDC1, KHDRBS1, KIAA1143, KIF20B, KIF2B, KIF5B, KIF9, KISS1, KLF5, KLHL10, KLHL7, KMT2E, KNL1, KPNB1, KRT72, LAMA4, LAMP1, LAPTM4A, LARP6, LARP7, LDHAL6B, LECT2, LELP1, LEMD1, LKAAEAR1, LMAN2, LMNB2, LOXHD1, LRP2BP, LRPAP1, LRRC18, LRRC39, LRRC3B, LRRC73, LRRCC1, LRTM3, LRTOMT, LUC7L3, LY6K, LYLDT1, LYPLA1, LYZL1, LYZL2, LYZL4, LYZL6, MAD1L1, MAFG, MAN1A2, MAP7, MAP7D3, MAPK10, MBD1, MBD2, MBD3L1, MBTD1, MCFD2, MCM7, MED7, MEGF11, MEIG1, MEIOC, METTL3, METTL6, MIA3, MIF, MIS18A, MISFA, MLF1, MLLT10, MNS1, MOBP, MORC1, MORF4L1, MORN2, MORN5, MOV10L1, MPC2, MRC2, MRFAP1, MRM3, MRPL13, MRPL18, MRPL28, MRPL33, MRPL47, MRPL51, MRPS21, MRPS33, MS4A5, MS4A6E, MSL1, MT-ATP6, MT-CO1, MT-CO2, MT-CO3, MT-CYB, MT-ND1, MT-ND2, MT-ND3, MT-ND4, MT-ND4L, MT-ND5, MTAP, MTFR1L, MTIF3, MTURN, MTX2, MVK, MYCBP2, MYDGF, MYEF2, MYG1, MYH3, MYL6, MYO9A, NAA20, NAA80, NABP1, NACA, NADK2, NAE1, NAPA, NASP, NCAPH, NCOR1, NDRG3, NDUFA13, NDUFB2, NDUFB4, NDUFB6, NEBL, NEDD1, NEK4, NFS1, NHEJ1, NIPBL, NKAPL, NKTR, NMT1, NOL10, NOL4, NOXRED1, NPEPPS, NPIPB15, NR3C1, NR6A1, NRARP, NRDC, NRXN1, NSA2, NT5C3B, NUCB2, NUCLEOLIN, NUF2, NUP155, NUP188, NUP42, NUP93, NUPR2, NXPE1, OCIAD1, ODAD2, ODC1, OFD1, OLAH, OLFML2B, OSCP1, OXR1, PABPC1, PACRG, PACS2, PAFAH1B1, PAIP2B, PARD6A, PARP1, PCBP1, PCBP2, PCDH17, PCM1, PCSK7, PDCD7, PDCL2, PDE1A, PDHA2, PDIA3, PDIA6, PDRG1, PDXDC1, PDZD2, PEBP1, PET100, PFN1, PGBDF, PGK2, PHF1, PHF14, PHF20, PHOSPHO2, PIAS2, PIERCE1, PIERCE2, PIGH, PIGP, PIH1D2, PILRB, PIP5K1C, PIWIL1, PIWIL2, PJVK, PKHD1, PKIG, PLA2G6, PLAC8L1, PLCZ1, PLD6, PLEKHA5, PLIN3, PLK2, PLN, PMS1, PNISR, PNN, PNRC1, POFUT3, POLB, POLD3, POLR1H, POLR2A, POLR2E, POLR2H, POLR2I, POLR2L, POMT1, POTEC, PP2D1, PPA1, PPFIA2, PPIA, PPIG, PPIL6, PPM1J, PPP1R27, PPP1R2B, PPP1R2C, PPP2R1B, PPP2R5A, PRC1, PRDX5, PRDX6, PRKDC, PRM1, PRM2, PRNP, PROCA1, PRPF6, PRPF8, PRPSAP1, PRR22, PRRC2C, PRRX1, PRSS21, PRSS54, PRSS55, PSAP, PSD3, PSMA6, PSMC3IP, PSMC5, PSMD13, PSMD14, PSMD2, PSORS1C1, PSPH, PTCD3, PTGDS, PTGES3, PTK7, PTMA, PTPA, PTPRA, PWWP3A, PYURF, QRICH1, RAB11B, RAB27B, RAB32, RAB4A, RACGAP1, RAD51, RAE1, RALY, RAN, RANBP3, RANGAP1, RAP1GDS1, RASA2, RASSF8, RB1CC1, RBBP4, RBBP6, RBM25, RBM26, RBM39, RBM46, RBM7, RBPJ, RBX1, RCN1, RCN2, RERE, REXO2, RFTN2, RFX4, RHEB, RHOA, RIBC1, RIBC2, RIC8A, RIIAD1, RIOK3, RMDN2, RNASE1, RNF10, RNF126, RNF141, RNF148, RNF151, RNF157, RNF175, RNF19B, RNF20, RNFT1, RNMT, ROMO1, ROPN1, ROPN1B, RPL10L, RPL13A, RPL17, RPL21, RPL26L1, RPL37, RPL7A, RPLP1, RPN1, RPN2, RPP21, RPP38, RPS10, RPS13, RPS24, RPS3A, RRBP1, RSPH9, RTKN2, SAP18, SAR1B, SBNO1, SCAF11, SCOC, SDHA, SEC61G, SEC63, SEL1L2, SELENOK, SELENOS, SELENOV, SELENOW, SENP1, SENP6, SERGEF, SERINC3, SESN3, SET, SETD9, SETX, SF3A1, SF3B1, SFMBT1, SFPQ, SGTA, SH3GL3, SIRAL2, SIRPD, SIRT7, SLAIN1, SLC1A5, SLC25A31, SLC25A37, SLC25A46, SLC2A14, SLC35E4, SLC4A8, SLC6A16, SLCO3A1, SLIRP, SLTM, SLU7, SMAP1, SMARCA2, SMARCA4, SMARCB1, SMC1B, SMC4, SMCP, SMG7, SMIM23, SMKR1, SMURF1, SNAP29, SNAPC1, SNAPC3, SNRPD1, SNRPE, SNU13, SNX14, SNX6, SOD1, SOD3, SOFU1, SON, SOS2, SOX5, SPA17, SPACA1, SPACA3, SPACA4, SPACA6, SPACA7, SPACA9, SPACDR, SPAM1, SPANXD, SPANXN3, SPART, SPATA20, SPATA24, SPATA25, SPATA45, SPATA46, SPATA6, SPATA6L, SPATA7, SPATA9, SPATC1L, SPATS1, SPDL1, SPECC1L, SPEF2, SPINT2, SPMAP1, SPMIP1, SPMIP11, SPMIP2, SPMIP3, SPMIP5, SPMIP6, SPPL3, SQLE, SREK1, SREK1IP1, SRGAP1, SRI, SRP9, SRRM2, SRSF11, SRSF2, SRSF9, SSMEM1, SSNA1, SSR4, ST7L, STAT4, STIP1, STK31, STK39, STPG1, STPG3, STRADA, STX2, SUGP2, SULT1A1, SUN3, SUN5, SUPT5H, SUV39H2, SVIP, SWI5, SYCP2, SYNGR1, SYNGR4, TAX1BP1, TBC1D21, TBC1D7, TBCA, TBP, TCEA1, TCERG1, TCFL5, TCP10L, TDRD9, TEKT1, TEKT2, TEKT3, TEKTIP1, TEKTL1, TERF2IP, TEX101, TEX14, TEX22, TEX26, TEX261, TEX264, TEX35, TEX36, TEX38, TEX46, TEX48, TEX51, TFDP1, TFDP2, THAP2, THBS3, THOC3, THRAP3, TIGD4, TIMD4, TIPARP, TJP3, TK2, TLE4, TM2D1, TMA7, TMBIM4, TMC7, TMCO1, TMCO2, TMCO5A, TMDD1, TMED10, TMEM120A, TMEM144, TMEM147, TMEM210, TMEM220, TMEM243, TMEM247, TMEM270, TMEM45A, TMEM50B, TMEM89, TMEM95, TMEM97, TMF1, TMSB10, TNFAIP6, TNP1, TNPO3, TOMM20L, TOMM34, TOP2A, TP53I13, TPI1, TPP2, TPPP2, TPR, TPRG1, TPTE, TPX2, TRA2B, TRABD2A, TRAPPC2B, TRAPPC3, TRAPPC8, TRIM13, TRIP11, TSACC, TSBP1, TSC22D1, TSGA13, TSKS, TSSK1B, TSSK2, TSSK4, TSSK6, TTC14, TTC23L, TTC29, TUBA1B, TUBA3D, TUBA3E, TUG1, TULP2, TXNDC8, TXNDC9, TZMP1, UBA2, UBA52, UBE2I, UBE2N, UBE2Q1, UBE2V2, UBL4B, UBL5, UBN1, UBQLN3, UBR5, UBR7, UCK2, UFSP2, UIMC1, ULK4, UPF3A, UQCRB, URI1, USO1, USP16, USP32, USP50, USP7, VAMP2, VPS13A, VWA3B, WAC, WARS1, WASF2, WASHC1, WASHC3, WBP11, WDR45B, WDR48, WDR53, WDR62, WDR87, WFDC3, WIPI2, WNK1, WSB1, WWC2, WWOX, XKR3, XRCC6, XRRA1, XYLT2, YARS1, YEATS4, YLPM1, YPEL5, YY1, ZBBX, ZBTB20, ZC2HC1C, ZC3H11D, ZC3HC1, ZCCHC13, ZCCHC14, ZCRB1, ZDHHC19, ZNF165, ZNF222, ZNF410, ZNF433, ZNF560, ZNF563, ZNF57, ZNF609, ZNF638, ZNF677, ZNF688, ZNF91, ZNHIT2, ZNRF2, ZNRF4, ZRANB2, ZSCAN31, ZSWIM2, ZWILCH

Column: deae199_supplementary_table_s7.xlsx-DEG_ES-gene
Genes (736): AASDHPPT, ABHD2, ACAP1, ACAT1, ACOT13, ACRBP, ACRV1, ACSL1, ACTB, ACTG1, ACTL10, ACTL7B, ACTR6, ACTRT3, ADAD1, ADAMTS17, ADGB, ADIG, ADSS1, AFF4, AFG1L, AGO3, AGPAT3, AGPAT4, AGPS, AKAP12, AKAP19, AKAP3, AKAP4, AKIRIN1, AMN1, AMOTL1, ANKRD9, ANKS1B, AP2B1, APH1B, APLF, APOA1, APPBP2, ARHGAP28, ARID2, ARL4D, ASB17, ASGR1, ATG3, ATP5F1E, ATP5IF1, ATP5MG, ATP5MK, ATXN10, B2M, BACE1, BANF2, BAZ1A, BBLN, BBX, BCAP29, BCAT1, BRDT, BRI3, BSG, BTG1, C10orf120, C10orf62, C10orf90, C11orf42, C11orf65, C11orf97, C12orf60, C16orf78, C19orf18, C1orf185, C20orf144, C20orf173, C21orf91, C2orf92, C3orf22, C5orf46, C5orf52, C5orf58, C8orf88, C9orf153, CA2, CA9, CALCOCO2, CALM2, CALR3, CAMK4, CAP1, CAPN3, CAPNS1, CAPZA1, CARHSP1, CARNMT1, CAST, CAVIN3, CCDC112, CCDC116, CCDC121, CCDC126, CCDC159, CCDC185, CCDC200, CCDC27, CCDC34, CCDC63, CCDC74A, CCDC82, CCDC89, CCDC90B, CCER1, CCIN, CCT2, CD46, CD55, CDADC1, CDC14A, CDC40, CDC5L, CDKL3, CDKN1C, CDKN3, CEP112, CEP170, CEP295NL, CEP350, CEP41, CEP57, CETN3, CFAP141, CFAP20, CFAP206, CFAP263, CFAP300, CFAP36, CFAP45, CFAP91, CFAP92, CFAP97D1, CFL1, CHCT1, CHD4, CHD5, CHMP5, CIAPIN1, CIB1, CIB4, CIBAR1, CIMAP1B, CIMAP1D, CIMIP1, CIMIP4, CITED4, CKB, CKLF, CKS2, CLTA, CLU, CNBD2, CNN1, COMMD3, COPE, COPRS, COX6A1, COX7A2, CPAP, CRAT, CREB1, CREM, CST3, CST8, CT83, CTDSPL2, CTNNA3, CUL2, CWC15, CWC27, CXXC5, CXorf51B, CYLC1, CYLC2, CYP51A1, CYTH2, DCDC2C, DDA1, DDI1, DDT, DDX27, DDX4, DDX52, DEFB119, DEMA1, DESI1, DGCR6L, DHRS3, DHX36, DIAPH3, DMAC2L, DNAI7, DNAJB7, DNAJB9, DNAJC15, DNAJC2, DNAJC4, DNAJC5B, DNALI1, DOC2A, DPM1, DPY19L1, DRAM1, DRC4, DUSP15, DUSP21, DYM, DYNLL2, DYNLRB2, ECRG4, EDRF1, EFCAB11, EFCAB13, EFCAB6, EGLN2, EIF1B, EIF4E, EIF4H, EIF5A, ELOF1, ELP5, EMC3, ENTR1, EQTN, ERGIC2, ERICH2, ERLN, ESS2, ETF1, ETNK1, FAHD1, FAM170B, FAM177A1, FAM186A, FAM209A, FAM209B, FAM221B, FAM229A, FAM76A, FAM76B, FAM8A1, FARP1, FBXW5, FDPS, FEM1B, FHL1, FHL5, FMC1, FNDC11, FRAT2, FREY1, FTH1, FTMT, FUNDC2, G2E3, GALNTL5, GARIN1B, GARIN3, GARIN4, GARIN5A, GARIN6, GFI1B, GFRA2, GFUS, GGH, GID4, GK2, GKAP1, GLUL, GMCL1, GNG2, GNG5, GPR137, GPR18, GPRC5B, GSKIP, GSTT4, GTF2H5, GTSF1L, GUK1, GYG1, H2AC1, H2AP, H2AZ1, H2AZ2, H2BC1, H3-3A, H3-3B, H4C3, HDLBP, HEMGN, HINT3, HLA-A, HMGB4, HNRNPF, HNRNPK, HOMEZ, HOOK1, HPCA, HSDL2, HSP90AA1, HSP90B1, HSPA5, HSPA8, ICA1, IDI1, IFI27L1, IFT172, IFT20, IFT38, IFT57, IGFBP7, IK, IL13RA2, ING1, INSL3, IQCF6, IQGAP2, IRGC, ISCA1, IZUMO1, IZUMO2, IZUMO3, JPH3, JUND, KDELR2, KIAA1143, KIF2B, KIF5C, KIF9, KLF4, KLHDC3, KLHL11, KLHL20, KLHL7, KNSTRN, KPNA2, KPNA3, KRABD1, KRT10, LARP1B, LATS2, LCA5L, LIAT1, LMNB2, LMNTD2, LPGAT1, LPIN1, LRP2BP, LRRC18, LRRC72, LRTM3, LSM12, LTAP1, LYL1, LYLDT1, LYPLA1, LYZL1, LYZL2, LYZL6, MAEL, MAN1A1, MAP1LC3A, MAP3K19, MAP4K2, MAPK3, MAPRE3, MAPT, MBD3L1, MCF2L2, MCRIP1, MED21, MFSD11, MIB2, MIEF1, MIF, MKRN2, MNS1, MORN5, MPLKIP, MRPL18, MRPL41, MRPS21, MRRF, MS4A14, MS4A6E, MT-ATP6, MT-CO1, MT-CO2, MT-CO3, MT-CYB, MT-ND1, MT-ND2, MT-ND3, MT-ND4, MT-ND5, MTDH, MTFR1L, MTIF3, MTO1, MTPAP, MTX1, MYCBP, MYL6B, MYO19, MZT2B, NAA80, NABP1, NARF, NDNF, NDRG3, NDUFA13, NDUFA3, NDUFB2, NDUFB3, NDUFB4, NDUFB6, NDUFS8, NEBL, NF1, NFKBIB, NLK, NME5, NPIPB6, NPM1, NRARP, NRBP1, NUCB2, NUDT21, NUP42, OAZ2, ODAD2, OGFOD2, OLAH, OPTN, OSCP1, OSER1, OTUB2, P3R3URF, PAOX, PCCB, PCMT1, PCYT2, PDCL2, PDILT, PEBP1, PEX5, PGAM2, PGBDF, PGP, PGRMC2, PHKG2, PIBF1, PIH1D2, PIK3R3, PKHD1, PLAC8L1, PLBD2, PLCZ1, POLB, POLR1D, POPDC3, PP2D1, PPDPF, PPFIA1, PPP1R11, PPP1R17, PPP2R5E, PRDX4, PRDX5, PRKX, PRM2, PRRX1, PRSS21, PRSS37, PRSS54, PRSS58, PSD3, PSMA4, PSMB6, PSME3, PSORS1C1, PSPH, PTGDS, PTMA, PTPMT1, PTRH1, RAB21, RAB32, RABAC1, RAN, RASSF8, RBL2, RBM8A, REEP6, RETREG1, RFTN2, RIOK3, RNASE1, RNASE11, RNF114, RNF125, RNF139, RNF141, RNF148, RNF151, RNF6, RNF7, RO60, ROPN1, ROPN1B, RPL10, RPL10L, RPL13A, RPL21, RPL36, RPL37, RPL37A, RPL38, RPL7A, RPLP1, RPP38, RPS10, RPS12, RPS15, RPS15A, RPS20, RPS29, RPS3A, RSBN1L, RSPH9, RSPRY1, RTKN2, S100A10, S100A11, SAMD4A, SAP18, SAR1B, SAXO1, SBDS, SCAND1, SCOC, SCP2D1, SEC61G, SELENOK, SELENOS, SELENOW, SEM1, SENP2, SERP1, SETD9, SGCA, SH3BP5, SH3GLB1, SHARPIN, SHOX2, SIRAL2, SIRPD, SIRT1, SLC25A37, SLC35A5, SMIM14, SMIM23, SNRPD2, SNRPN, SNU13, SNX13, SOFU1, SOWAHC, SOX30, SOX5, SOX6, SPACA3, SPACA4, SPACA7, SPACA9, SPAG6, SPAM1, SPANXA1, SPANXB1, SPANXD, SPANXN2, SPANXN4, SPATA22, SPATA25, SPATA31F1, SPATA31H1, SPATA4, SPATA46, SPATA7, SPATS1, SPIRE1, SPMIP1, SPMIP10, SPMIP11, SPMIP2, SPMIP3, SPMIP9, SREK1IP1, SRGAP1, SRP14, SRP9, SRRM5, SSMEM1, SSNA1, SSR4, SSU72, ST7, STIP1, SUCLA2, SUDS3, SUFU, SULT1A1, SUMO2, SUN3, SUN5, SUV39H2, SWI5, SYCP3, SYPL1, TBC1D21, TDP2, TEKT1, TEKT2, TEKT3, TEKT5, TEKTIP1, TEKTL1, TES, TESC, TEX26, TEX29, TEX36, TEX44, TEX46, TEX54, TFDP2, THAP2, THAP5, THAP6, THOC3, THUMPD3, TIPARP, TMA7, TMBIM4, TMCO2, TMEM120A, TMEM144, TMEM147, TMEM190, TMEM191B, TMEM205, TMEM247, TMEM270, TMEM31, TMEM89, TMPRSS9, TMSB10, TMSB4X, TMX4, TNFAIP6, TNNI3, TOPORS, TP53I11, TP53TG5, TRABD2A, TRAPPC2B, TRIM11, TRIM13, TRIM17, TRIML1, TSBP1, TSKS, TSPAN6, TSSC4, TSSK4, TTC23L, TTC39C, TTLL2, TUBA1B, TUBB3, TUBE1, TXNDC2, UBC, UBE2D3, UBE2J1, UBL5, UBXN4, ULK4, UQCC2, UQCRB, USP16, USP46, USP7, UXT, VCF1, VPS45, VPS53, WBP2, WDR26, WDR37, WFDC3, XYLT2, YBX3, YWHAQ, YWHAZ, ZBBX, ZBTB20, ZBTB38, ZC2HC1B, ZC2HC1C, ZC3H11D, ZC3H14, ZCRB1, ZFAND6, ZFP36L1, ZFY, ZNF20, ZNF331, ZNF563, ZNF567, ZNF585A, ZNF622, ZNF677, ZNF683, ZNF829, ZNHIT3, ZSCAN29, ZSCAN31

Column: deae199_supplementary_table_s7.xlsx-DEG_SC-Unnamed_0; deae199_supplementary_table_s7.xlsx-DEG_SC-gene
Genes (834): AARD, ACOT13, ACR, ACRBP, ACSL4, ACTB, ACTL6A, ACTL7A, ACTL7B, ACTL9, ACTRT2, ACTRT3, ADAD1, ADAD2, ADAM18, ADAM2, ADAM32, AGBL5, AHI1, AHRR, AKAP14, AKAP19, AKAP3, AKAP4, ALDH9A1, ALKBH7, AMH, AMN1, AMZ2, ANG, ANKRD12, ANKRD7, ANXA5, AP2A1, AP2B1, APH1B, APOA1, APP, APRT, AQP5, ARF5, ARHGAP28, ARL4A, ARL6IP1, ART3, ASAP2, ASRGL1, ATF7IP2, ATG3, ATP1B3, ATP2B1, ATP5F1C, ATP5F1D, ATP5IF1, ATP6V1B2, ATP6V1F, ATXN2L, B2M, BAG5, BAG6, BBIP1, BBOF1, BCAT1, BEX1, BEX2, BEX3, BLOC1S1, BOD1L2, BOLA2, BOLL, BRD8, BRDT, BRICD5, BSCL2, C10orf53, C10orf62, C11orf65, C11orf71, C11orf96, C15orf61, C16orf95, C1orf122, C1orf56, C20orf141, C20orf144, C22orf23, C5orf58, C8orf88, CABYR, CACYBP, CALCOCO2, CALM1, CALM2, CALM3, CAMLG, CAPNS1, CAPZA3, CARHSP1, CATSPERT, CATSPERZ, CAVIN3, CBX3, CCDC110, CCDC112, CCDC136, CCDC144A, CCDC169, CCDC28B, CCDC34, CCDC42, CCDC54, CCDC62, CCDC68, CCDC7, CCDC70, CCDC83, CCDC85B, CCER1, CCK, CCN1, CCNA1, CCNB2, CCSER2, CCT2, CCT5, CCT6B, CCT7, CD59, CD63, CD81, CD99, CDKN3, CEBPD, CENPS, CENPU, CENPV, CETN1, CETN3, CFAP184, CFAP206, CFAP210, CFAP276, CFAP298, CFAP299, CFAP300, CFAP36, CFAP53, CFAP90, CFAP97, CFAP97D1, CHCT1, CHGA, CHKA, CHLSN, CIAPIN1, CIBAR1, CIMAP3, CIMIP1, CIMIP6, CITED1, CITED4, CLGN, CLPB, CMC2, CMTM1, CMTM2, CNTRL, COA8, COL18A1, COPE, COPRS, COX5B, COX7A2, COX7B2, COX8C, COXFA4L3, CPE, CREM, CRISP2, CSNK2A2, CSNK2B, CST3, CST9L, CTSF, CTSV, CUL3, CXCL2, CXCL3, CXorf51B, CYB5A, CYB5R2, CYLC1, CYLC2, CYSTM1, DAW1, DBF4, DBI, DCUN1D1, DCXR, DDX25, DDX39A, DDX4, DEFB123, DEPP1, DESI1, DKK3, DKKL1, DMRTB1, DNAAF8, DNAJA1, DNAJB1, DNAJB2, DNAJB8, DNAJC19, DNAJC2, DNAL1, DNALI1, DPCD, DPEP3, DRG1, DUSP1, DUSP2, DYDC1, DYNLL2, DYNLRB2, DYNLT2, DZIP1, ECH1, EEF1A1, EEF1B2, EEF1E1, EEF1G, EFHD2, EGR1, EGR2, EGR3, EGR4, EHD1, EID1, EIF4G3, EIF5B, ELOF1, EMP3, EPHB6, ERICH2, FAM209A, FAM209B, FAM216A, FAM228A, FAM229A, FAM229B, FAM236A, FAM81B, FANCD2OS, FANK1, FATE1, FAU, FBXO21, FBXO25, FDXR, FEZ2, FGFBP2, FHL5, FILIP1L, FKBP1A, FKBP4, FMC1, FMR1NB, FNDC11, FOS, FOSB, FRZB, FSIP2, FTH1, FTL, FUZ, FXR1, GADD45B, GADD45G, GALK1, GAMT, GAPDHS, GARIN5A, GAS6, GGN, GHITM, GK2, GKAP1, GLIPR1L1, GLIPR1L2, GLRX3, GMCL2, GNAI2, GOLGA6L2, GPR137, GPS2, GPX4, GRHPR, GRINA, GRK4, GSG1, GSTA1, GSTM3, GTF2A2, GTSF1, GTSF1L, H1-7, H2AC1, H2AJ, H2AP, H2AZ2, H2BC1, H3-5, HDGFL1, HERC5, HLTF, HMGB1, HMGB4, HMGN3, HMGN5, HMOX2, HNRNPA1, HNRNPF, HOATZ, HORMAD1, HPCAL1, HSP90AA1, HSPA2, HSPB1, ID4, IER2, IFI27, IFI27L1, IFI27L2, IFITM3, IFT22, IFT57, IFT74, IGFBP7, INSL3, IPO5, IQCF1, IQCF2, IQCF3, IQCF5, IRGC, ITM2B, ITPR3, IZUMO2, IZUMO4, JTB, JUN, JUNB, KDELR1, KDELR2, KHDRBS3, KIF2B, KIF3A, KIF9, KLHDC3, KLHDC9, KPNA2, KPNA5, KRABD1, LACTB2, LAMP1, LARP1B, LCA5L, LDHAL6B, LDHC, LGALS1, LGALS3, LIAT1, LKAAEAR1, LRR1, LRRC46, LRRC73, LRRCC1, LRRFIP2, LRRIQ1, LRWD1, LSM10, LSR, LYAR, LYL1, LYPD4, LZTFL1, MAEL, MAGED2, MBD3L1, MEA1, MEIOC, MEX3C, MFF, MGST2, MGST3, MIEN1, MISFA, MKRN1, MLF1, MLLT10, MNS1, MORF4L1, MORN2, MORN5, MPC2, MRGBP, MRPL41, MRPL42, MRPS15, MS4A14, MS4A5, MS4A6E, MT-ATP8, MT-ND3, MT-ND4L, MT1E, MT1X, MT2A, MTCH2, MTDH, MTFR1L, MTHFS, MTX2, MYG1, MYL6B, MYLK, MZT2A, MZT2B, NACA, NACA2, NAP1L1, NAPA, NAXE, NDUFA1, NDUFA11, NDUFA13, NDUFA3, NDUFAF3, NDUFAF7, NDUFB11, NDUFB3, NDUFB7, NDUFB8, NDUFB9, NDUFS5, NDUFV3, NEK2, NELFE, NFKBIA, NGLY1, NICOL1, NKAPL, NME2, NME5, NMT1, NOSIP, NOSTRIN, NPTX2, NR4A1, NRIP3, NUB1, NUDT16L1, NUDT21, NUF2, OBP2B, OBSL1, OCIAD2, ODAD4, ODF1, ODF2, OSCP1, OSER1, OXR1, PABPC1, PABPC3, PAIP2, PBK, PCID2, PCM1, PCYT2, PDCL2, PDE6D, PDHA2, PDXK, PEBP1, PENK, PFKP, PFN4, PGAM1, PGAM2, PGK2, PGP, PHF7, PHGDH, PHKG2, PHLDA1, PHPT1, PIAS2, PIERCE1, PIH1D2, PIK3R1, PINK1, PIWIL1, PLAAT1, PLAAT3, PLEKHO1, PNKD, PNRC1, POLR2I, POMP, PPIA, PPIF, PPIL6, PPM1G, PPP1CC, PPP1R14A, PPP1R15A, PPP1R16A, PPP1R1B, PPP1R1C, PPP1R2B, PPP1R2C, PPP1R36, PPP1R7, PPP2R1B, PPP2R3C, PPP3R2, PPP4C, PRDX4, PRDX6, PRKAR2B, PRM1, PRM2, PRM3, PROCA1, PRSS21, PSENEN, PSIP1, PSMA6, PSMD14, PSMD6, PSMF1, PSMG1, PSMG2, PSORS1C1, PTN, PTTG1, QSOX1, RAB13, RACK1, RAE1, RALGPS2, RANBP9, RANGRF, RBM3, RBMXL2, RBP1, RBX1, RCN1, RCN2, REC114, REEP3, REG3G, RETREG2, REXO2, REXO5, RFX2, RNASE1, RNF114, RNF138, RNF141, RNF151, RNF32, RNFT1, ROPN1, ROPN1B, ROPN1L, RPGRIP1, RPL10, RPL10A, RPL10L, RPL11, RPL12, RPL13, RPL13A, RPL14, RPL15, RPL17, RPL18, RPL18A, RPL19, RPL21, RPL22, RPL23, RPL23A, RPL24, RPL26, RPL27, RPL27A, RPL28, RPL29, RPL3, RPL30, RPL32, RPL34, RPL35, RPL35A, RPL36, RPL36A, RPL37, RPL37A, RPL38, RPL39, RPL39L, RPL4, RPL41, RPL5, RPL6, RPL7A, RPL8, RPL9, RPLP0, RPLP1, RPLP2, RPS10, RPS11, RPS12, RPS13, RPS14, RPS15, RPS15A, RPS16, RPS17, RPS18, RPS19, RPS2, RPS20, RPS21, RPS23, RPS24, RPS25, RPS26, RPS27, RPS27A, RPS28, RPS29, RPS3, RPS3A, RPS4X, RPS4Y1, RPS5, RPS6, RPS8, RPS9, RPSA, RTN4, RUVBL2, S100A10, SAYSD1, SCCPDH, SCRG1, SDHB, SEMA7A, SEPTIN12, SEPTIN14, SERPINE2, SESN3, SFMBT1, SFT2D2, SH3RF2, SHARPIN, SHCBP1L, SLC25A3, SLC25A33, SLC25A4, SLC25A6, SLC27A3, SLC30A3, SLC9B1, SLCO6A1, SMC4, SMCP, SMIM1, SMIM26, SNAP29, SNX3, SOD2, SOD3, SOX4, SOX9, SPA17, SPACA1, SPACA3, SPACA4, SPACA7, SPACA9, SPACDR, SPAG6, SPANXB1, SPANXD, SPATA16, SPATA17, SPATA19, SPATA22, SPATA24, SPATA3, SPATA33, SPATA4, SPATA46, SPATA6, SPATS1, SPESP1, SPINK2, SPMIP5, SPMIP6, SRGN, SSNA1, SSR4, STK31, STK32C, STK33, SUPT20H, SURF2, SUSD3, SVIP, SYCE1, SYCE3, SYCN, SYCP3, SYPL1, TAF10, TAGLN, TBL2, TBPL1, TBX22, TCEAL2, TCEAL3, TCEAL5, TCEAL6, TCFL5, TCP10L, TCP11, TESMIN, TEX22, TEX30, TEX35, TEX38, TIMD4, TIMP1, TIMP2, TK2, TKTL1, TLCD4, TMBIM4, TMBIM6, TMCO2, TMCO5A, TMEM130, TMEM14B, TMEM210, TMEM225B, TMEM239, TMEM31, TMEM38B, TMIGD3, TMPRSS12, TMSB10, TMSB4X, TNP1, TOMM6, TOMM7, TPD52L3, TPGS2, TPP2, TPPP2, TPT1, TRABD2A, TRIM13, TRIM36, TRIM69, TSACC, TSGA10, TSKS, TSLIG3A, TSTD1, TTC29, TTC3, TTN, TTYH1, TUBA3C, TUBA3D, TUBA3E, TUBB, TUBB4B, TUBG1, TWIST1, TYMS, TYSND1, UBE2D2, UBE2J2, UBE2L5, UBE2N, UBL4B, UBQLN3, UBR4, UPF3A, UQCC2, UQCRH, USP32, UTRN, VCF1, VCX, VDAC3, VSIG1, WARS1, WDR83OS, WFDC3, XRRA1, YBEY, YBX1, YBX2, YBX3, YES1, YPEL1, YWHAB, ZC2HC1C, ZC3H14, ZCCHC17, ZFP36L1, ZMYND10, ZNF846, ZPBP, ZPBP2
